Paper: PMC8208490
Gene lists read by software from the paper's tables and supplementary files (Rummagene). Names were converted to human gene symbols, whatever the organism studied; row order is not kept.

Column: Table_1.docx-0-Gene
Caption: IFIT1, IFI44, IFI44L, and h18S genes were designed with the AmplifiX 1.4 software ( **Supplementary Table 1**)  Click here for additional data file
Genes (5): MX1 TLR4 IFI44L IFIT1 IFI44
